Paper: PMC12083130
Source: Rummagene, which extracts columns of genes from supplementary tables. Genes are given as human symbols even where the study used another organism, and not in the table's order.

Column: 44342_2025_47_MOESM2_ESM.xlsx-Gencode-Gencode
Genes (237): LY86 TMPRSS12 ASIP TMEM171 FAM228A SACK1C NEBL RGMB ATP1B1 RAPGEF6 LEMD3 GIMAP7 MYRF OR4A5 NUGGC MSL2 POLE4 ASH2L PLCG2 ZFP36L1 YEATS4 EIF5A FCHO2 SPPL2A MED22 CLEC4M BTNL2 SPI1 RALGDS NLRP3 IER2 SLC35G2 SOX5 FADS1 PSAT1 HIC1 ST3GAL4 RFC3 NUP160 FADS2 TUFM FNBP4 DHX38 GIMAP6 MPHOSPH9 ADAMTS13 NTMT2 ARNT2 SURF6 TC2N HNF4A KLKB1 PCCB GLP2R CUX2 SERPINB9 ATF1 TRIM64C PMFBP1 PLXNA4 MICA NACC1 RNF44 THBD HINT1 STAB2 PLXDC2 JMJD1C F5 PIEZO2 SERPINE1 ABO PSMC3 SSBP1 CPS1 GSS AKR1C3 TAS2R5 PRSS37 TAB1 RORA PCMTD1 STX10 TRPC4AP FAM209B TSKU GRINA NCOA6 NAA25 HECTD4 C1orf198 FUNDC2 MS4A4E GCKR SH2B3 PLRG1 LRAT PROC ARL5B EDEM2 CKAP5 CSGALNACT1 LEPR DCHS2 REEP3 APCDD1 TLE3 CHRM3 DDX31 NAALADL2 PSG8 CFAP77 OLFML2A SGK1 BABAM2 STX2 NEURL4 DNAI3 BRWD1 PROCR PARP10 ILF3 LARP4 MYH7B TRIM71 HGFAC IGSF21 XCL1 GRIN2A GLRA3 SMG6 ADAM29 IL1RN TSEN15 LRP4 SYNGR1 IL38 NDUFS3 MTCP1 MS4A6A GNA14 TBX5 PAPPA2 MGLL KIFAP3 CCDC181 ZNF366 STXBP5 NRG3 F9 RSAD2 GRK5 CATSPERB AKR1C8 ATP2A1 VWF RGSL1 NCAM2 F2 PLEC ARID4A TSPAN15 ATXN2 MAMSTR GDF5 ATXN2L DGKZ FAF2 PLEK TRAFD1 PHF21A SPATC1 IL1R1 SH2B1 AMBRA1 PTPRJ CHD9 EFEMP1 KMT5A C4BPA ZC3H3 LYZ GIMAP2 BLZF1 AK4 PSMG1 NME7 OR4C46 PXDNL MGAT3 STAG1 GTF3C4 CDK2AP1 FGF14 PIGU INTS10 DGKB VBP1 SLC19A2 TAF4B XXYLT1 FIRRM IZUMO1 UQCC1 FUT2 PPP1R3G FGG FBXO15 DIP2B CD93 TXNL4B FEN1 IL6R DACT1 DLC1 F11 BRAP IPO11 ITSN2 ZFPM2 GIMAP4 NLRP2 TTC17 FGB SNX13 HMGCLL1 SFXN1 SLC44A2 CSTPP1 HDLBP AK8 FGA DHRS7C TMEM258 SCARA5 RAB11FIP3 SBNO1
